Paper: PMC7555709 (part 2 of 2)
Source: Rummagene, which extracts columns of genes from supplementary tables. Genes are given as human symbols even where the study used another organism, and not in the table's order.

Column: Table_3.XLS-DEGs_at_60_h-Unnamed_5
Genes (1308): SERPINE2, NT5E, ALDH1L2, ZBTB21, RSPH3, DNAJB2, TIMM23B, IRAK2, PFDN5, TMEM128, ZFYVE1, JAML, ADM2, SPRING1, LMCD1, KCNT2, TTR, FNIP1, MAP3K9, HCN4, GNA13, ZNF213, EEPD1, LTO1, TAGLN, KANK4, GADD45B, IER2, ZNF282, LIN54, PEG10, PPP2R5B, ATP5MF, SLC7A6OS, TRIB3, ITPRIPL2, AFMID, DDX43, HSPBAP1, HELQ, OLFM2, CDR2L, OTUD1, PTBP2, FGF19, RLIM, GC, ISG20, JUNB, CAV1, HSD17B14, CCNB1IP1, COL7A1, HNF1A, KIAA1671, TNFRSF12A, MBNL2, DENND4A, MAPK8IP2, CEP85L, WDR47, PHF21A, SUCO, IDH2, DEPP1, TAB2, LRRC3, IGFBP4, TM4SF4, PEBP1, RRAGD, ANKRD1, FGD4, UQCRH, ADISSP, PIEZO1, SLC3A2, ENO3, PROCA1, PECAM1, ERCC4, GLYCTK, TBC1D23, TOGARAM1, AP5Z1, CSF3R, APOH, KLF2, DDX60L, LNX1, CEBPB, AMMECR1L, NFKB2, IFT57, SNX30, NECTIN1, PTGDR2, TTC21A, UACA, KLHL11, NR1H3, CCP110, TP53BP2, ALDH6A1, ZNF79, CCL20, GDF15, TATDN3, ATG14, ZNF451, PPM1K, CAMSAP3, GALK1, ENPP2, ARHGAP39, ACAT2, MAN1A1, TIMM44, ATOX1, BMP8B, PRAG1, TOMM40L, VLDLR, SERPINB9, KCMF1, DNAH14, SIRPA, MCOLN1, F2RL2, TET3, NT5C2, PXK, PPFIA3, TMEM140, SMLR1, MAFG, IGF2, MAPK13, NAPB, PYROXD1, ARVCF, TARS1, KLF6, TNFRSF9, ANKRD6, SLC44A2, RPL21, ZNF250, MPV17L, SH2B3, RASL12, CREB5, HERPUD1, RAB17, LIPC, SLC36A4, LIPG, TUFT1, PRNP, ORM1, MTMR6, H2AJ, ZNF805, RCBTB1, THUMPD2, ARHGAP26, AGMO, MPP1, ZEB1, FLCN, ITPKC, ZNF619, CLCN7, TAF1D, SMAD9, DTNA, ZNF319, TEAD1, CTTNBP2NL, SPAG5, ZMIZ2, TRIP6, PPP1R18, MOSPD1, SCN9A, RIPOR1, FOXG1, HDAC9, SPINK1, SNRPD3, DMRTA1, MAP2, VWA1, SCGN, EREG, MXI1, PPP1R14B, FOXJ2, NDRG2, DNAAF9, ZC3H12C, BHLHA15, RAB33B, PTPN18, KLF9, DOCK11, DENND3, BMF, ASNS, SPINT1, REEP6, EFCAB11, TRMT13, CDKN2B, PROSER2, PALLD, CHD2, BMP2, MSMO1, SYT11, ZBTB10, ALPK2, BEND7, APOC1, AGA, CLCF1, MOAP1, METTL25B, PDP1, TSC22D2, FSD1L, ARSJ, ENC1, DPYD, ZNF597, ANK3, BTN2A2, SLC25A1, HABP4, MMP11, SCP2, NUP210, PHLDA1, AMN, CCDC112, BLTP3A, APLF, MEF2D, DGCR6, ARID5B, KRABD3, RPL23, H1-0, TLE1, IFT56, ZRSR2, RAB32, CYP4F3, KLF15, MYOF, CD302, FAM13B, NR3C1, ZFAND4, DBI, TNFAIP3, STON2, KIF24, SEMA4G, INSIG1, RNF19A, PIM3, ZNF470, NFKBIE, CALR, CPEB4, CENATAC, C9orf85, FGF2, ZNF48, TOX3, KIRREL1, CGRRF1, NFKBIB, DDIT3, RND3, SLC25A25, PLA2G6, INPP5J, LGR5, IGDCC4, DENND4C, HOXA1, STK17B, ZSWIM6, GATA3, MYORG, GATA2, MOB3B, ALDH7A1, CCNL1, PGPEP1, PCDHB8, HID1, MGMT, POLR3C, ING3, FAM171B, KCTD11, ALB, FADS2, PPL, ATXN2L, UBALD1, PLA2G7, PCOLCE2, DGKK, LETM2, IFT74, NDUFS5, RGL3, COL11A2, APOB, TMEM141, ZNF628, SNRPD2, RCHY1, TNFRSF10B, FAM114A1, CXXC5, CA2, KRT19, PLEKHA7, NREP, CDC42EP2, FGB, CNKSR1, SLC38A7, RARB, ARFGEF3, MT2A, MGST2, GSTM2, TES, TTLL7, DUSP16, BBC3, MIDEAS, RPS11, SPRYD7, SOCS3, SLC25A36, NTS, ITPRIP, SLC7A7, IRAG2, ACSL5, PRSS23, HSPA8, SMTN, NFXL1, NUDT9, ANXA6, RNF115, DMXL1, BMP4, VASN, EPG5, EMID1, PXMP4, B4GAT1, NEDD9, GJB1, SAMD4A, TSC22D3, SRXN1, MGST3, AKR1C1, IL32, IRF1, MRAS, HPX, SYNGAP1, TYW1B, APOA2, HIVEP1, DHRS2, GPSM1, MIOS, RHOU, FZD5, ZNF442, DAPK3, CAPN2, SERTAD2, DSTYK, RPS4X, NCKAP5, CROT, DUSP1, PXDC1, ZBTB25, AKNA, AHCYL2, CHN1, MYCN, CXCL3, PAWR, CASZ1, SH3TC1, ERN1, MAFK, ARHGAP29, RAB11FIP4, CPS1, RASAL2, RASSF9, TGFB2, PLPP6, TRIM36, AHSG, ZNF329, MVP, LACC1, CC2D2A, HAS2, HES4, GPER1, KLB, GDAP1, CPN2, TRIM23, SLC22A15, STEAP2, INTS6, EMP3, NIPAL2, ELL, RAB30, LRP1, MAOB, GLIS3, TLE4, HAL, TBC1D19, WDSUB1, LRRC49, GDPD1, POC5, TMEM87B, ZBTB38, NUDT19, MSANTD3, ABCA2, OAF, LIPA, MISP, YAF2, GINS2, SLC38A1, TRNP1, TMEM176B, FGG, NCF2, DDR1, THBS1, SP100, NR1H4, SMOX, ZNF425, FADS3, CCDC174, CACNA1G, SYNE1, FHL2, WDR35, DLC1, CHST15, ACOX3, SULT1A1, CSF1, PIK3IP1, PRKAA2, MSRB1, ITSN2, KIF20A, RHOB, AKAP17A, HGD, CPEB2, DENND5A, CARS1, VRK2, LRRC45, NRCAM, OFD1, FBXO42, KMT5B, CBARP, BTBD9, SIX4, TRPC1, H1-10, SMAD7, EHD4, TMC7, RPS6KL1, ZSWIM5, ACSL1, TMEM8B, CPNE8, TUBA1B, TMEM86B, SMARCD3, ARMCX3, C8orf82, ABLIM3, ZNF205, NIPSNAP1, LIG4, ZNF85, ARPC1A, NSMCE2, TRMT11, ATXN7, HADH, PCDHGA10, CHIC2, RRAGC, EPC1, ANKRD44, C21orf58, ORAI2, OCLN, DUSP4, CAT, MDH1, GMDS, DAGLA, HLF, TBCEL, KIAA0753, BCAM, JUN, SLC35G2, DGAT1, SPC25, ZNF672, YJU2B, RRN3, PRDM4, CYLD, CLIP1, ZNF184, SLC6A9, PTPN21, TRIO, TUBB4B, ZNF296, EXOC3L4, ZNF503, RIPK2, HSD17B2, CFAP251, LARP1B, ST3GAL1, RRBP1, C5orf34, PRLR, MTHFD2, APOM, ZNF791, PACS1, FLNC, MYLK3, SERPINF2, XRN1, GSTK1, TBKBP1, OGA, HSPB8, MMP15, CCN2, EPHX1, EDN1, PTPN14, TCIM, SNX8, IFT52, ANKRD33B, AGMAT, CPM, LDOC1, RND1, SLC12A7, PER1, SDSL, ZNF211, FABP5, KDM5B, NAB2, VEZF1, NRP2, ORM2, UBL3, SCD, RPS24, LURAP1L, KPNA5, ELF1, BACH2, TTC21B, H2AC25, CYB5A, P3H1, PLEKHG3, BBS7, ANO9, ABCB1, TMEM151A, ZSWIM9, PLCXD1, MPZL2, CFI, SOWAHB, PNMA1, GPR37, ZNF641, STAG1, SERPINA5, ZNF419, DHRS3, NUAK1, ALDH1A1, SH3BP2, SYNJ1, ARHGAP45, ZNF181, ZNF512, ZNF778, NDUFB4, MT1E, AMBP, MED13L, TRMO, WNK4, NBPF26, ADNP2, PLEKHM2, CEBPG, UGT2B4, TXNDC5, HP, TRIM67, ABRACL, SLC41A2, BHLHE40, TCEA3, CTSO, A2M, FAM76B, THAP1, ARHGEF2, ZNF324, SYS1, CSRP1, KIAA1217, DNAJB9, IFRD1, ZC3H6, CDYL2, POGLUT2, ZBTB48, SLC38A9, APOA1, SVIL, SYNPO, RHBDF1, PPIA, LHPP, LCA5, CYP1B1, FRMD3, REL, SLC16A10, IDH1, IER5, PPP3CC, ZNF548, NDUFB10, PDZK1, FGFR4, GKAP1, UAP1L1, SULT1C4, GPC3, STX11, BCAR1, ZFHX2, SHB, MAP3K1, LONRF1, PLK2, LAMA3, GCKR, CDC14A, PGM1, FCGRT, ALKBH1, EXPH5, CEP126, PARM1, CENPW, ANKRD42, BTD, CALU, STMN1, FOSL2, ZNF200, HROB, CYP27A1, CCN1, AKAP12, MPP2, PIM1, CFH, DAAM1, THAP3, CTNNBIP1, CPB2, ZNF557, SLC12A6, VWCE, COX6B1, F2, ETS2, TFE3, UVRAG, PCDHB5, IRS2, LRRC8D, SIPA1L2, KLF11, DUSP10, UBASH3B, ZNF695, PPP1R13L, VPS11, SNAPC4, TLK2, GOLGA6L4, CCDC93, ZBTB2, CHAC1, ZNF460, SLC44A5, DLX2, TMEM143, PIGZ, GYG2, BEX2, KDM6B, SPX, ZFP90, MACROH2A2, WWC1, CTH, SHH, KIAA0513, TMEM176A, SACK1G, SCARA3, IFNLR1, AJUBA, CRIP2, VPS37C, ZNF563, PTPRH, AGFG2, FABP1, CXCL8, ZNF543, ERO1B, LYST, PARD3B, SLC1A3, ASB7, AGPAT2, CD55, H6PD, CNNM2, SERPINA4, FAM151A, GABARAPL1, PFKFB2, NDUFAF8, CLIP4, MPDZ, SEC11C, DNAJB5, CRIM1, PCSK9, EPHX2, RPS27L, RBP4, HEY1, YPEL5, THAP9, ANKLE2, PLEKHM3, RUSC2, TGIF1, GLIPR1, OSGIN1, AFF4, BSG, SIRT1, MGST1, LCOR, RNF19B, PHLPP2, FHL3, TBX4, UBE3D, CSRNP1, ID2, SH3RF1, LGALS1, USP2, WWC3, SARDH, CXCL10, FAM47E-STBD1, SETD7, RSRC2, ACADSB, KLHL5, DDC, TNFAIP8, HMGCS2, LGALS8, KLF10, LRRC37B, HIVEP2, ZNF532, TFB1M, ARID4B, SDC1, CD38, PLA2G4C, TBC1D22B, TICAM1, NR1D2, RIOK3, RALGAPA1, SLC7A6, RB1CC1, EBP, DGAT2, ZNF398, SYT1, PAH, ARHGEF40, ZNF140, LARP6, H2AX, GAB2, TMT1A, TMEM198, CPN1, ZNF16, ZNF264, ACVR1C, PCBP4, UNC5B, F2RL1, IGSF1, PPP1R15A, MITD1, TSPAN15, SPRED1, BRD1, VCPIP1, ATF3, ANXA9, ZNF136, CYP4F12, MAP1LC3B, NDUFB3, CYP1A1, NTN4, STC2, ATP5MJ, GRPEL2, KLF4, MAP3K14, RPS15, NR1D1, TFPI, TPI1, GSDMB, NEXN, RAB9A, OLFML2A, NEDD4L, ZNF77, SHC2, ZSWIM4, AFP, SMIM13, TF, CEP95, SKIL, PAQR3, RIT1, AMOTL2, AHR, OCEL1, HABP2, ZNF581, MTHFR, CRYZ, CSGALNACT2, ASGR2, DYNLRB1, MMP19, ZNF569, ZNF555, SLC13A5, PTAR1, SYDE2, SLC6A11, BRAP, PDK3, WWC2, KLF7, PIP4P1, RPL7A, ZNF212, SLC16A6, SULT1C2, ZNF316, TTBK2, SPIRE1, ZNF773, SLC38A3, CYTH3, H3C3, ACVR1, PDGFB, RASSF1, CEP68, ZNF689, S100P, ATAD2B, RHBDF2, VPS8, CDK6, AKR1C2, ZMYM5, RRAGB, FOXO1, TST, HMGA2, COL12A1, ZNF669, FAM53C, MAFF, HOXA3, ZNF274, CLU, SFXN2, CFAP91, ZNF529, NATD1, SWAP70, PBX1, TRANK1, SLC25A23, NUAK2, SLC47A1, LYZ, ZNF256, DYRK1A, ZNF844, LONRF3, TMEM97, FBRS, ANPEP, LOX, STX1A, USP53, RNF169, MAP2K6, LNX2, LRG1, H2BC12, TEAD4, MYO9A, CCDC69, JUND, LZTS3, MXD1, SH3BP4, LRSAM1, GAMT, TBC1D8, PAPPA, CDKN2AIP, ISL2, FILIP1L, PPM1D, SEMA3D, JADE1, RRM2, SERPING1, SEPSECS, NFIL3, AGTR1, MINDY3, OPTN, BKGD, ZFP30, OSBPL6, ZNF550, DUSP8, HMGN3, ASGR1, ANXA8, ZNHIT6, TAPT1, KNG1, SLC43A2, ZNF416, P3H2, MBL2, SLC9A1, TIPARP, TCF19, H4C9, BCL10, ANXA3, TMPRSS9, PRDX1, GUCY2C, ZNF627, ASL, QPCT, MYC, DNAJC1, GSTA4, TACC2, ATOSA, ZNF579, SCCPDH, NGEF, SHROOM3, NIPAL1, ZNF566, CHST13, OTUD7B, DUSP9, SPAG1, MOK, SLC66A1, TMEM150B, ATP10D, CETN2, TMEM14A, YPEL2, ARHGAP33, RELB, RAC3, SATB1, TMT1B, IL15, BIRC3, FASN, NEU1, WHAMM, AREG, GORAB, TIFA, PHLDB3, CLCN4, SOCS2, SLC7A5, CBX4, ARID4A, ERF, SELENOM, SNRNP25, SLC39A5, ATG2B, STX3, DAB2IP, DAB2, VSIR, PWWP2B, CCDC66, RDH13, NR4A1, ANXA1, RASD1, VSNL1, CTNS, TMEM184A, HECA, ITIH2, SMOC1, SMAP1, RP9, SLC9D1, FAM162A, ZSCAN21, PTTG1, IKBKE, TUBE1, NEURL3, GZF1, DOCK9, IPPK, SYCP2, MEP1A, ADAMTS6, ACSL4, KCNMB3, ZNF620, PCK2, HTRA3, NBEAL1, RUBCNL, KIF5C, SPATA2L, DHFR, PPARGC1A, SLC7A1, PPARA, TP53INP1, UNC13D, ABCA1, SULT2A1, AKT3, ZNF441, GM2A, GPAM, CREBRF, HSPA4L, MTTP, BAZ1A, OXTR, CDK17, RFLNB, AP4E1, TCP11L2, BACH1, FOXO3, MAP7D1, IL18, ST6GAL1, CHML, ATP6V1H, CENPM, NME4, TRPM4, F12, MFSD6, JMJD1C, HDIP1, CPT1A, GTPBP2, SNRPC, HOOK2, CCDC91, BHLHE41, EEF1A2, MAP3K20, H2BC12L, GAPDH, SUMO3, HECTD2, SLC29A4, TNFRSF19, NOCT, ARL13B, UBE2L3, SERPIND1, SPECC1, HELZ2, SLC1A4, ITPKA, SQSTM1, KLHL24, ARRDC4, GMEB2, RIGI, ZNF507, HDAC5, ZSCAN12, SLC7A11, SOAT2, MRTFA, LMLN, RAB3IL1, APOC3, ZNF654, ELOVL7, TXNIP, ZER1, NAV2, USP36, PON2, AGO4, DTX3, ATP5F1C, AGT, DIAPH3, LANCL1, GADD45A, HIP1R, SLCO4C1, SLC16A14, ACHE, FGA, ZXDB, SESN2, GSN, GATM, MARCKSL1, SAV1, SERAC1, SLC44A3, NKIRAS1, SKP2, SPTLC3, KDM3A, SPATA7, RPL24, C2orf72, SELENOK, R3HCC1L, GCC1, PIBF1, USP54, PNPLA8, GLUD1, OXCT1, ADH5, SMCR8, ZBTB49, NAMPT, CTIF, CNOT10, ASB9, AMOTL1, CP, AADAC, CSPP1, CNIH2, MAP7D3, HCFC2, CEP295, DDIT4, FSTL3, PDLIM3, ADI1, VGLL4, CREB3L3, SNAPC1, PRKD1, ADH6, PDE5A, BEST1, INHBE, ZNF304, MPHOSPH6, RAB6B, SERPINA1, ATP5PF, ZFP69B, CEP57, NCR3LG1, KDM7A, JMY, INPP5E, ZNF501, PARD6B, CLK4, INKA2, CXCL2, NFKBIL1, LIMA1, SPINK5, ICA1, CNOT12, CEP135, ATP2B2, TNKS2, CREB3L1, DHCR24, ITGAL, SLCO2B1, JDP2, SLC1A5, SLC37A1, MAP1B, C1orf115, UPP1

Column: Table_7.XLS-DE_TFs_at_12_36_and_60_h-Supplementary_Table_S7_The_differentially_expressed_DE_transcription_factors_TFs_in_HCV-infected_Huh7_cell_at_12_36_and_60_h; Table_7.XLS-DE_TFs_at_12_36_and_60_h-Unnamed_3
Caption: observed two, 77 and 104 dysregulated transcription factors of the 867 compiled transcription factors (**Supplementary Table S7**)  The differentially expressed (DE) transcription factors (TFs) in HCV-infected Huh7 cells  Click here for additional data file
Genes (122): BCL6, NR1H4, RELB, CTNNBIP1, FOXG1, KLF4, SATB1, REL, PTTG1, CHD2, KLF11, FOS, ERF, TGIF1, MYC, FHL2, MRTFA, SKIL, ID2, TEAD4, RARB, FOXJ2, MAFG, GRHL1, SMAD6, NR1D1, NFKBIB, JUND, ARID5B, ELL, TEAD1, ATF3, KLF6, NFKB2, TBX3, NR3C1, ZNF274, CEBPB, ZNF628, HMGN3, THAP1, PPARGC1A, HEY1, KLF10, BHLHE41, ONECUT1, KLF7, TSC22D1, ETS2, AHR, FOXO1, PER1, TCF19, DLX2, VEZF1, KDM5B, DDIT3, BHLHE40, HES1, TFE3, KLF2, ELF3, PAWR, HLF, SIRT1, FOSL2, GATA3, ZSCAN21, NFKBIA, EGR1, NAB2, PPARA, GLIS3, PBX1, CREB3L1, JDP2, MXI1, FOXO3, KLF15, NR1H3, BCL3, ANKRD1, HIVEP2, GATA2, MAFF, NRIP1, ZEB1, JUNB, ZFP36, SP100, JUN, HDAC5, NFKB1, NFATC2, CEBPG, IRF1, NR4A1, HMGA2, SMAD7, MXD1, ZBTB2, KLF9, BACH1, HDAC9, SIX4, BACH2, SERTAD1, MEF2D, MAFK, TNFAIP3, ELF1, CREB5, HNF1A, RB1CC1, NFIL3, TSC22D3, SMAD9, MYCN, HOXA1, BTG2, TRIB3, GZF1

Column: Table_6.XLS-DE_ISGs_at_12_36_and_60_h-Supplementary_Table_S6_The_differentially_expressed_DE_interferon-stimulated_genes_ISGs_in_HCV-infected_Huh7_cells_at_12_36_and_60_h; Table_6.XLS-DE_ISGs_at_12_36_and_60_h-Unnamed_3
Caption: expressed interferon-stimulated genes were observed at 36 and 60 h, respectively (Figure 3C and **Supplementary Table S6**)  The differentially expressed (DE) interferon-stimulated genes (ISGs) in HCV-infected Huh7 cells at 12, 36, and 60 h  Click here for additional data file
Genes (53): JAK2, DDIT4, MAP3K14, HELZ2, IFNLR1, PXK, CXCL10, ISG20, CPT1A, WHAMM, CYP1B1, OPTN, CSRNP1, GTPBP2, BCL3, JUNB, RIPK2, ABLIM3, DEPP1, RNF19B, SOCS2, ACSL1, ALDH1A1, CREB3L3, TMEM140, CD38, PPM1K, CDK17, IL15, NEURL3, FZD5, MYOF, ATF3, RIGI, NAMPT, PNRC1, TBX3, EHD4, MAFF, HES4, SERPING1, SIRPA, SAMD4A, TNFAIP3, IRF1, SERPINB9, PIM3, AKT3, LIPA, TXNIP, NFIL3, LRG1, ATP10D

Column: Table_5.XLS-DE_HFs_at_12_h_36_h_and_60_h-Supplementary_Table_S5_The_differentially_expressed_DE_host_factors_in_HCV-infected_Huh7_cells_at_12_36_and_60_h; Table_5.XLS-DE_HFs_at_12_h_36_h_and_60_h-Unnamed_3
Caption: 35 host factors were dysregulated at 36 and 60 h, respectively (Figure 3A and **Supplementary Table S5**)  The differentially expressed (DE) host factors in HCV-infected Huh7 cells at 12, 36, and 60 h  Click here for additional data file
Genes (38): PDZK1, PPARA, MAP3K14, IRF1, NFKB1, CLU, DGAT1, IKBKE, PPIA, SMARCD3, NUAK2, KMT5B, PTPRH, RBP4, APOA1, PRKD1, FASN, NFKB2, HSPA8, OCLN, FOS, SH3TC1, XRN1, PLA2G4C, INTS6, DHCR24, RIPK2, APOB, RELB, SOCS3, MTTP, SMAD6, PCSK9, APOC1, ISG20, SETD7, SDC1, SCD

Column: Table_2.XLS-primers-Supplementary_Table_S2_Primer_sequences_for_qPCR_validation
Caption: RNA-seq. The primers were designed online via Primer35 and their sequences were presented in **Supplementary Table S2**  Primer sequences for qPCR validation  Click here for additional data file
Genes (55): SCD, CPT1A, ACTG1, BACH2, OCLN, SOAT2, KLHL24, MEF2D, FOS, RIGI, AGPAT2, SOCS3, APOH, SATB1, FOXO1, DGAT1, HNF1A, APOA2, DHCR24, MTTP, ATF3, SOCS2, JUND, KLF6, IRF1, GPAM, NFKB2, ABCA1, CEBPB, FOXO3, MAFF, FABP1, LIPC, NR1D1, XRN1, ACSL1, JUNB, ACTB, DGAT2, APOC1, APOC3, APOB, PER1, SLC44A2, NR1H3, JUN, KLF4, PCSK9, FASN, RELB, SPTLC3, MAFK, PPARA, APOM, APOA1
